Paper: PMC12604038 (part 3 of 4)
Gene lists read by software from the paper's tables and supplementary files (Rummagene). Names were converted to human gene symbols, whatever the organism studied; row order is not kept.

Column: pr5c00597_si_002.xlsx-Table_S9-Unnamed_6
Genes (2008): UNC5B, ITGB1, CBX1, CC2D1A, PPP6R3, PCDHB3, LPCAT1, DCTN5, ARL8A, PGAP6, SHH, DCBLD1, NRAS, TMEM109, TPR, APRT, FANCI, RPS14, MAVS, FAS, TACO1, HSPD1, NDUFA9, AKR7A2, MTHFD1L, APOB, CNNM3, UGGT1, THOC2, G3BP2, COPE, U2AF2, CPM, IRF3, NRCAM, MME, TPM4, PKM, PCK2, GTF3C5, ALDH16A1, RAC1, GPC6, TRAPPC3, SPTBN1, C11orf98, H1-10, RPS6, PPA2, ACOT8, WFS1, CDH1, SMCHD1, ALDH7A1, POLDIP2, PCDHB2, ILK, POLD1, SKP1, LIN7C, ARID2, PRSS8, TARS1, CSK, CD99L2, CBR1, BAG6, PRKCI, RPRD1B, RPN1, MGRN1, ARPC1B, GET3, TUBB4B, CTCF, DKC1, LAMC1, S100A6, SULF1, LPP, SEPTIN7, UQCRC1, HIP1R, ATP5PD, SKIC2, ALCAM, ENTPD8, TMEM132A, GBF1, TOR1AIP1, ATP6V0A2, ABHD12, PLXNA3, SMC2, TOR1A, TMEM26, SDCBP, PTPRK, DHX36, SNRPA, MED1, NOP58, CUL2, PLXNB2, PDIA6, COL12A1, SORCS2, EVPL, GNAI2, S100A8, GALK1, HACL2, DCAF7, HLA-A, KIF5B, PRKAR2A, NOP56, TMOD3, RHOT2, GNL3, RER1, CHP1, NGLY1, GLG1, CAV1, KIAA1549, DHX15, CNOT12, PPP1CA, HLCS, KPNB1, RAB13, PRKCD, CNBP, PSMC5, RRP12, SACK1H, BRIX1, SLC4A1AP, SURF6, GLUL, INTS6, TMED9, PSMA4, IQGAP1, NASP, GOLGA2, AGAP3, TM9SF3, DYNC1I2, NEO1, ELAVL1, PPP1R12A, PTBP1, MAN1B1, AP1G2, MRI1, HMGB1, FXYD3, BSG, FYTTD1, SLC25A13, LNPEP, DHCR24, NDUFV2, PSMD2, TMED10, HNRNPUL1, NDUFA5, TNFRSF10A, MYH9, SMPD4, AP2B1, ZNF687, RPS4X, STK11IP, GIPC1, ZNF326, EEF1B2, TUFM, TCF25, PRKAA1, PURA, CLPB, RPL10, FAU, NSA2, NOS1AP, UQCRC2, PEBP1, CUL1, THSD4, NNT, CTTN, SEMA3F, CRKL, AP1M1, PMPCA, RBM3, SIDT1, PYCR3, CLSTN2, MST1R, KPNA2, CDK1, DECR1, AARS1, HNRNPA3, HDHD5, IDH3A, RTN4, GTF3C4, TMPO, EIF2S2, SELENBP1, INTS11, L1CAM, CD46, MUC16, SLC16A1, TRMT10C, RAB14, DSP, SRP68, ERMP1, TOMM40, SEC23A, XRCC5, EXD2, SLC16A3, SART1, COIL, NKRF, CCT5, CPT1A, UBE2L3, PLXNA1, ADK, NUP155, SLC75A1, HNRNPUL2, LPAR2, NDUFS1, OTUB1, RPL7A, DNAJA2, TKT, UBTF, SLC38A1, PLXNA2, S100A16, GARS1, RDX, TMEM67, DRG1, SLC39A6, VAV2, MCM5, HSDL1, SYNCRIP, MACF1, ANK3, TEX2, STX4, PCDHB16, VMP1, NAP1L1, ANP32B, GDF15, FBP1, SIGIRR, PGRMC1, EIF3F, ACOX1, ADAM10, MAP4, MTPAP, OSBPL8, SLC29A1, STT3A, PEX11B, ABCE1, DSG2, ARPC2, MDGA2, GAN, RAB5A, RANBP2, HMGB3, FLOT1, SART3, RAB5C, EDF1, PTPA, SEC23IP, MET, IFNAR1, VAMP7, AMIGO1, DDX42, SDK1, ECPAS, GMPS, STIP1, SBSN, PACS1, VCP, EMC2, SUCLG2, ITGB8, DNAJB11, ADAM17, NAALADL2, ACTN1, PODXL, FAF2, MKI67, RPL5, MFGE8, ARPC5L, CEMIP2, CEPT1, HTATSF1, MCM2, DLG1, VAPB, PRKACA, LRRC40, GPC4, EDC3, RPS3A, CTPS1, CSNK1D, IMPDH2, G3BP1, KIF22, RPS28, HSPE1, NTMT1, ADAM9, MSH2, RPL37, TUBB4A, CDH18, OLA1, PCYT1A, SEC11A, PKP3, NUP62, MAPRE1, CERS2, CD151, SH3GLB2, PSMA7, RPL18, KIDINS220, COPG2, ELOB, TOP2A, CHD4, RPS8, IMPDH1, RABIF, RPL13A, PTPN1, TJP1, SEC24C, DARS2, GMDS, PNP, RPL37A, EXOSC2, RFC1, RPS12, GFM1, TNFRSF1A, S100A13, UTP3, HP1BP3, APEH, PSPC1, H2AC21, GAPDH, VDAC1, PSMD12, TRMT1L, POP1, NONO, ACAA2, SEMA4C, TACSTD2, SMARCD2, PPP4C, EIF3E, ERBB2, CCT8, BRI3BP, RPL30, ISOC1, BCAM, EIF2B3, IGFBP5, CD2BP2, HCCS, RAD50, FAR1, MRPS22, OSMR, SUB1, NUBP2, LUC7L2, TSN, RHEB, CYB5R1, ZER1, UPF1, CYC1, PHB1, PRLR, HM13, DAG1, RPL26, FAT4, HSP90B1, UFL1, IRF2BPL, PCDH9, FGFR4, EIF5, AVL9, RPL21, ITGA3, BAG3, PTDSS1, SEPTIN2, DNLZ, TP53BP1, USO1, ANXA6, RTF1, PTPRG, MELTF, VIPAS39, LSM3, UNC45A, PFN1, PSMB3, ARRDC1, LMNA, NUP93, MTREX, DDX46, DDX27, QARS1, PDAP1, DSC1, KIF2A, IPO5, CORO1C, HDAC1, RPL36, GSK3B, PSMC2, PAPSS2, ERBB4, PGK1, APLP2, UTP14A, SCAMP2, PCDHGC3, PIGK, SLC25A4, ATP2C1, PROM2, RSL1D1, NOTCH1, CCT3, SEC61G, NRP1, PSMA5, ROBO1, LRRFIP1, ATP5MF, RAB35, LSM8, SEPTIN11, RRM2, SSR1, PREX1, RPL29, RPS10, WASHC5, CCN2, GRPEL1, EIF3B, UBR2, CCT7, CLDN3, MYL6, NMD3, PRP4K, IMMT, SLC52A2, MATR3, SERPINB12, NTN1, ASCC3, IL1RAP, CNNM4, MID1IP1, DUT, PRDX6, COCH, XRN2, ADAMTS19, KIF4A, CLTC, BTN2A1, PIP4K2C, RPL36AL, DCTPP1, PSMC1, COPG1, DCD, FTSJ3, MIF, CLPTM1L, ELAPOR1, DDX6, C17orf75, AIMP1, API5, RABGAP1, FEN1, ZYX, STXBP2, ACOT9, BOLA2, RPL28, HNRNPU, ASMTL, RPS2, NUDCD1, GRHL2, CHERP, HYAL2, GANAB, PRKCSH, CHAMP1, ETFB, ITGAV, HNRNPH2, EIF3L, CYFIP1, SAE1, SCRIB, ECE1, DIAPH1, L2HGDH, PARD6B, EMB, DLST, PAFAH1B3, CTPS2, FGFR2, CA12, VPS13C, PSMD8, ELP3, RARS2, LRIG1, STEAP3, ANO6, TLK2, CAPZA1, NUCB1, SRRT, IPO4, TUBGCP2, CBX5, SNRPA1, PSMB6, SLC7A2, SAFB2, EIF4G1, RBM39, THBS1, DNAJA1, LRP5, PPME1, UBR4, RAB8A, STOML2, CDK5, CCDC47, PCNA, THBD, SLC12A2, THUMPD3, EMC1, RPL24, FARSB, CTNNB1, NPTN, NUBP1, XPO1, PSMD6, SNX2, EIF5B, GLRX3, EIF3G, FXR1, ARF4, LIG1, CLINT1, MAP2K1, ANLN, MYH10, PSMB5, STOM, PPP4R3A, RPL18A, ITGB4, FKBP4, TFPI, SON, PSMD11, EDC4, LUC7L3, PCDHA11, PPA1, NCBP1, PHF14, RPL27, ZDHHC20, DDB1, GLYR1, SLC5A6, DCXR, PSAP, PRKDC, PSMD13, NSDHL, PPP6C, RPRD2, SLC25A25, SSR4, MCM4, RAI1, TMCO1, SLC25A1, EEF1G, PCNP, RAF1, HGS, MYO1C, KHSRP, SLC67A1, HNRNPM, ATP6V0D1, TBC1D10A, GAR1, EWSR1, PXDN, ACSL3, CACNA2D2, LAMC2, PDIA3, TPD52L2, ABI1, C1orf35, PYCR1, PRDX4, TRNT1, ACAD9, CCT6A, DDX3X, PAK2, JUP, DDX41, DDX5, TRAF2, LYPD3, SPATS2L, KIF23, NOTCH2, ALDH3A2, COX6C, PRNP, CAPNS1, PRPF4, CPSF7, CORO1B, OGT, PODXL2, PSMD3, DDX21, XPNPEP3, STXBP1, ATXN2L, HDGF, CD276, RPS20, APEX1, EPHB4, DMAP1, HSPA4, TCOF1, TXNDC5, PLPP3, SIN3A, MAT2B, FUBP1, POLR2K, TARS2, ADRM1, POF1B, DYNC1LI1, PDLIM7, CDC73, HADH, CLU, SMC4, RRBP1, ARGLU1, PHGDH, SLC44A1, SURF1, ARPC5, LRRC59, PRMT5, PSMC4, STAU1, RALA, UBA2, RNPS1, HSPA5, PA2G4, ATP9A, WDR82, RPS9, MYO6, DIDO1, NDUFS3, SRRM2, SRP9, IL17RA, ARCN1, EHD4, EFNB3, EPHB2, TBK1, AIMP2, PCDH1, ADGRE5, PPP2R5C, H1-0, TMEM9, PDIA4, RPSA, SLC25A11, DCTN2, CSTB, SUSD2, DBR1, NOTCH3, MTDH, AP1S1, PFKP, IDH2, CELF1, CD9, EPHA2, FDFT1, ZFPL1, COPS5, NUCKS1, NECTIN3, RPLP0, GFRA1, RPL31, COPB1, DPM1, SQOR, TWF1, RAB7A, TCP1, TUBA1C, ACBD5, ANXA1, PRDX5, RPL14, PRPF8, NUP214, MYO1B, AGR2, NMNAT1, EIF4H, PHF5A, GCN1, RHBDF1, STT3B, LAMB3, NOL9, HSPA9, GLUD1, ATP6V1E1, AAAS, ATP6AP1, ARHGAP1, GTF3C1, DSTN, UHRF1, GART, TMTC3, HUWE1, NPLOC4, UBAP2L, ATP2B1, CYBC1, BTF3L4, EPHB3, RPL10A, CIAPIN1, SPTAN1, MTA2, CD44, AKAP8, FKBP5, CPSF1, ATP5F1C, HMCN1, GTF3C3, RBMX, FLNA, BZW2, TPD52L1, RAB18, HSPBP1, ARL3, OSBPL11, FLNB, SNRNP40, SLC7A1, DDX55, EMD, LRPPRC, STAT3, NUCB2, CDK2, NOL6, FASN, ANXA3, RPS5, HNRNPA2B1, HSP90AA1, ARMCX3, SBDS, COX4I1, LTBP1, SEPTIN8, HEATR1, PCMTD2, NUCLEOLIN, ACLY, DNM2, STAT1, SLC7A5, S100A10, CLIC1, MRC2, RAN, SYPL1, SDHA, CTNND1, IL6ST, UBE2Z, HNRNPH3, HNRNPL, SF1, TIMM23, MYO1D, SEMA4D, TST, CKAP4, PCDHGB1, WDR43, NCAPG, TSLIG3B, MGST1, RBM12B, LRRC47, RACGAP1, FARP1, ATP5F1A, RAB33B, PDS5B, UFD1, SULT2B1, AK3, COX7A2, STXBP3, PRPF3, DHX38, ELOC, DNAAF5, RMDN3, PRADC1, LSM12, SNRNP70, EXOC4, RPS27L, PRDX2, ACOX3, ABCF3, ARF5, PUS1, NCKAP1, SYMPK, PRPF31, PPP1R3D, SEC61A1, SHTN1, UGDH, NOB1, MCM3, PURB, CDC5L, SLC35E1, LDLR, RAB10, TRAP1, VPS51, AHCY, LXN, NECTIN2, ATP5IF1, GET4, GPS1, GNG10, ALG5, EPHA7, CELSR3, PRKAR1A, TOMM70, CAPN1, DTYMK, MUC1, ERBB3, EIF4A3, CUL3, ACTR2, MMUT, PES1, PABPC4, MICB, ATXN7L3B, XPO5, BCKDHA, HINT1, AKAP1, FAM91A1, PKP1, CD109, ADAM15, HNRNPR, PNPLA6, LUC7L, PRMT1, SF3A3, RPS27, ITGA6, GPD1L, NEU1, TES, BCAS2, CDIPT, ULK1, OCIAD2, SF3B3, PCBP1, PSMD4, LTBR, FARSA, EPRS1, TRPM4, MT-CO2, DSC3, NAP1L4, RBBP7, STAG1, MSH6, VLDLR, RBM8A, DDX39A, FZD6, ATP5F1B, AURKB, XPO7, KARS1, CXCL12, CHCHD3, CAST, PDE4DIP, LARP1, PPIC, RPL11, TNFRSF10B, ORC5, UGP2, OGDH, SEC31A, NARS1, UBL4A, PSMC6, DDX54, LSG1, LRP1, RPP25L, PABPC1, MAGT1, DDX24, ABCC1, EEF2, CTNNBL1, LGALS7, AP3M1, SLC6A14, ATIC, CARMIL1, USP14, GEMIN5, NSUN5, HADHB, DNAJB1, AZGP1, AGO2, RPF2, DDX56, LANCL1, PSME1, AK2, PSMB1, SSBP1, EMC8, LGALS3, EEF1E1, TMEM263, CORO1A, PSMB4, SLC16A7, PSME2, PSMA2, NCLN, PSMD5, DCTN1, HNRNPC, YWHAE, POGZ, TMX1, RTCA, AKT2, TRIM25, SMARCC2, KDM1A, SYTL2, ATP1B3, RAB1A, ATP5PO, PTGFRN, RAB21, COPA, U2AF1, SPCS2, HTRA1, STX16, ITGB6, RPL6, IGF1R, UPF2, MYBBP1A, BDH1, DDX1, LSS, JPT1, EPPK1, PDCD6IP, ACADVL, FDXR, EEF1A2, MBOAT7, PEF1, NR2F2, PPP1R7, SNRPB, EEFSEC, PRSS23, SLC4A7, MYO3B, RAP1A, PRDX3, FBXO22, IK, AK1, PTPRF, ALYREF, KEAP1, NDUFA10, CACNA2D1, PSMD14, ATP1B1, LIPH, SLC2A1, CANX, CD59, F11R, CDH3, APOM, PTPRU, SRSF7, DNAJC13, GPRC5A, MTOR, CCAR2, SEMA4B, SLC31A1, LBR, PNN, ESYT2, EIF4A1, STK38, SNRPD1, IARS2, TRIM28, ETF1, CYB561, CLPX, PTK7, COL5A1, CRIP2, SEZ6L2, USP9X, HAT1, ZNF217, USP10, DIMT1, PLXND1, TPM1, NAPA, FIP1L1, PCDHGB5, ARPC1A, PRPF38B, RPL15, TAOK2, RECQL, NIBAN2, SPCS3, LONP1, TMEM178B, RABL6, GFPT1, RBM17, MTHFD1, RAB2A, TGM3, EXOC2, CYP1B1, ALDH18A1, H3-7, PFKM, TAOK3, MDH1, SLC25A24, TEX10, AP2S1, MAPK3, GPHN, NUP50, EPB41L5, GRWD1, FLRT3, CSE1L, HNRNPF, HDLBP, LRRC8D, UBE3C, STARD10, SFXN2, NAMPT, EIF3A, TOP2B, SSR3, PCCB, NUDC, TSFM, ACACA, XRCC6, FAM120B, SPOUT1, RTCB, CSTF2, LIG3, WASHC4, RNPEP, NHERF1, SYNE2, RPA2, GATA3, HNRNPDL, XPOT, RPL9, DEK, RPS24, DPY30, LASP1, RBM14, ASS1, TOP1, PCMTD1, CBS, DERL1, LAMA5, IL13RA1, CAP1, OGFR, SDC4, HADHA, CNDP2, GAK, LRRC41, RFC5, RAB25, ACTN4, GNAI3, NAA15, HSD17B4, ABCD3, AP3D1, ULBP3, ZC3H18, MGST3, ATP6V1G1, WASF2, SLC39A10, HSPA8, PHF3, FUBP3, GAPVD1, ARPC3, MRPS17, SLC25A6, SLC25A3, ACAA1, ESRP1, TTC1, AMIGO2, CHMP1A, IGSF8, SLC35A2, GSPT2, MICA, CTNNA1, EIF2S3, KITLG, ACVR1, SAFB, KDM2A, PFKL, NUP210, PSMA1, EIF4B, RUVBL2, FKBP3, KPLCE, PRAF2, RAP2C, NT5E, RPP30, NPM1, ADGRA3, SFXN1, CELSR1, SLC25A10, NECTIN4, COG1, S100A9, SLC7A6, EHD1, VANGL1, RPS15, EXOSC9, MCCC1, RPL36A, PSMA3, PIEZO1, SLC44A2, ABCA12, RTN4RL1, FBL, CNNM2, GPI, PFDN5, FMR1, ABCA1, LAMB2, IQGAP3, EPHA4, EEF1D, RPL13, PRPF6, BAZ1B, ADGRG6, ATL3, CD47, P2RY2, RPL23A, FAT1, AHSA1, NSF, MAT2A, RBM12, SDK2, RRS1, EIF3D, ARF6, LDHA, NUP153, SCARB1, TRPS1, PTRH2, PYCR2, HMGB2, ETFA, UBA1, ILF2, AP1G1, SEC63, CCDC6, MMP15, SRSF1, SRGAP2, ERGIC1, PTCD3, VAPA, CCAR1, MACROH2A1, FUS, KLC1, LGALS1, RPA3, SNRNP200, ASNS, PDCD6, FREM2, POR, NRDC, GSPT1, TFRC, FAM171B, COBLL1, CPNE3, MDK, EIF2S1, RTN3, PLXNB1, PITRM1, HSPB1, PRKRA, CSNK1A1, DNM1L, SMPDL3B, ARL8B, PACC1, GPX3, BIRC6, NDUFS8, RPN2, WDR1, MCCC2, ZC3HAV1, SEMA3B, MMP17, SERBP1, PPL, SARS1, VASP, LSR, SORT1, GOLGB1, NAGK, EFNB2, ACIN1, IDH3G, PGAM5, RPS16, EPHA1, HYOU1, CAND1, ARPC4, CFL1, TGM1, HSPH1, PABPN1, SEPTIN9, RPP38, C1QBP, CDK5RAP3, NBAS, DNAJC8, LRP4, MON2, NCSTN, UAP1L1, FAM234A, USP32, NCAPH, PELP1, SNRPD3, DHX30, ITPR3, SLITRK6, AACS, RPS13, HSP90AB1, DDX50, DDOST, PLPP6, AHDC1, PMM2, TMEM205, ATRN, RAP2B, SF3A2, CIT, TSPAN15, ITGB5, ATP6V1A, AGRN, LARS1, DERA, ACACB, SDC1, CALR, EFNB1, AFG3L2, NUMA1, STRBP, ATP2B4, ATP5PB, SGPL1, NDUFA13, MYOF, BCLAF1, RCC1, RPL17, RAD21, EIF3I, COL18A1, RPL27A, DECR2, NOC2L, IGSF3, EBP, AP1M2, PRMT6, THRAP3, SRSF9, INPP4B, SF3B1, U2SURP, PCCA, GNB2, VPS35, MYH14, TECR, RPS25, KPRP, SSB, CAD, NDUFB10, DDX17, TSEN34, DDR1, MAP2K2, PROCR, ENO1, HAL, EXOSC7, PDHA1, AP2A2, EPB41L1, SAMM50, GSTK1, KTN1, HMOX2, RABGEF1, SPTLC1, TOMM22, SLC1A4, AP2A1, CBX3, RACK1, PNPO, RALY, PGD, HID1, CLK3, CAB39, RANBP1, NPNT, CASK, CTNNA2, MARS1, SACM1L, FZD2, CACYBP, KNTC1, IARS1, VDAC3, RABEP2, ULBP1, CADM4, TPM3, RAE1, SUCLA2, CD58, PC, NPDC1, SLIRP, RPL12, CDON, AKT1, CDC37, SEC22B, ARL1, GRSF1, ERO1A, NECTIN1, PYGB, BLVRB, DPYSL2, CSDE1, DYNC1H1, STUB1, CPZ, HNRNPA1, SUPT16H, ITGA2, MICU1, PSME3, TCEA1, FAM120A, SSRP1, CCN1, INF2, PCDH7, HNRNPA0, ADGRF4, PRC1, DNPEP, TSPAN14, CAPRIN1, HCFC1, PTPRS, PCYOX1, RCC2, G6PD, SYNGR2, AP1B1, SMC1A, RUVBL1, MTA1, NUP35, GTF2I, NUP98, RFT1, SLC26A2, RPL19, CDC42, SLC27A4, ADAR, RPS15A, PYM1, COX5B, AP2M1, MTCH2, PSMD7, CDC42BPB, APMAP, AHNAK, RPL3, TKFC, CDK9, PAXX, NRBP1, CMPK1, CCT2, SRRM1, TIMP3, CCT4, SLC26A6, PCMT1, SNX4, SSH3, BAZ1A, LAD1, VARS1, HNRNPD, LRRC8A, ITGA5, PPM1G, KHDRBS1, AHNAK2, IFNGR1, DCAF5, RPL4, DYNLL1, HK1, DRG2, LRRC8E, JAK1, MISP, SPTBN2, EXOC7, GATAD2A, TLR2, RPL8, ATP1A1, RNMT, GNAS, SLC35B2, PSMD1, NPY1R, MYEF2, IRS1, EFNA1, EPCAM, YWHAB, TALDO1, SPTLC2, GTPBP4, SLC16A2, DCPH1, DHCR7, OPA1, TRMT2A, WRNIP1, HNRNPK, ACTR3, ENPP1, PUF60, RPL35A, USP15, TMEM63B, ULBP2, ADAM22, SEMA4A, INTS4, PPAT, KPNA7, YWHAQ, OXSR1, GPC1, RAB1B, SPINT2, MEPCE, PPP2R1A, EIF6, TSG101, PTPRE, CMAS, CELSR2, SACK1B, VCL, TUBGCP3, PAICS, DHX9, LSM14B, BUB3, TMEM97, IGSF1, CPSF3, USP5, PRSS3, ABCF2, LMNB1, MYORG, UTRN, SLIT2, SPINT1, PRPF19, NCBP2, SLC3A2, CHMP2A, SLC9A1, EIF3H, SEMA3C, PRRT3, ARL2, SRP14, LMNB2, SEMA6A, BMPR2, SRPRA, PSMC3, HLTF, ECH1, TUBB3, RPL35, CD99, P4HB, UBR5, SFPQ, ERLIN2, PDXDC1, DNASE1L1, UQCR10, SLC4A2, RNH1, CPNE1, ST14, CLTA, YARS1, TRIM33, DIP2B, MRPS2, SLC1A5, SRSF11, ATP11B, ARL6IP5, PPIB, DDX18, RPS23, YEATS4, NT5C2, PPP1CB, CISD2, GNL2, SRPRB, NELFB, HNRNPAB, TMEM33, NT5DC2, NOP2, SLC1A2, RBM25, EIF4E, DAGLB, RABL3, VRK1, CPSF6, RIOX1, CDC50A, TRIP6, SLC25A5, ITIH2, ATAD3A, GALNT1, RPL22, ATP2A3, MCM6, DARS1, COPS2, SURF4, PMPCB, PSIP1, CKMT1A, EPS8L2, RBM27, SEC61B, ADGRG1, RPS29, RARS1, TCERG1, DBNL, SLC7A11, HSD17B12, SMU1, TRIP13, IDH1, ATP13A1, SEC23B, VDAC2, RO60, S100A14, RPS3, UQCRQ, CAPZB, CARHSP1, MCM7, LAS1L, RPL38, OSGEP, BMS1, FASTKD4, COPS4, ILF3, NPR1, ICAM1, PMEPA1, HAX1, LRPAP1, TGFB2, BCAP31, ADNP, PCDHB8, GRB2, SLC4A10, PRPF40A, SNX1, ABCG2, NCCRP1, DNAJA3, PLIN3, LRWD1, CUL4A, CALCR, H1-5, TPI1, SARNP, PGRMC2, ICOSLG, SNTB2, IRAK1, MRPS34, RPL7, NXF1, USP7, ALDOA, GSDMA, APP, NPEPPS, RPS19, MAP7, NCAM2, EGFR, AIFM1, EZR, DHX40, RPL34, CNOT1, DNMT1, DSG1, TMED2, GDI2, SEC16A, LLGL2, SND1, RRP8, TLN1, PVR, CARM1, PSMB2, SNRPE, CALML5, ESYT1, RET, ABCF1, PSMD9, NIPSNAP1, ACOT7, SF3B2, CASP14, PTBP3, FKBP15, PLXDC2, M6PR, EMC7, BZW1, ENTPD2, HSD17B10, ADGRL1, PARP1, ATP2A2, BAG5, OCLN, UBA6, ATAD2, IPO9, DDB2, PHB2, SMC3, CS, VPS45, SERINC5, RUFY1, TM7SF2, ZNF207, LORICRIN, CBX4, COPB2, RIPK1, NAT10, ARFGAP2, THEM6, ARG1, TPBG, RPS17, IGF2R, TAGLN2, THOC3, RPS11, PCID2, RPL32, EPB41L2, AGFG1, RNFT1, PUS7, RPS7, MAGED2, PTPRJ, RPS21, MDH2, DLD, PDLIM5, ATP5ME, RPS6KB1, SNRPD2, STMN1, AP3B1, LMAN2, PPP2R2A, RPS18, TIMM50, CDKN1A, RTRAF, GNA13, IDE, PAFAH1B2, HACD3, TK1, ERP29, DLAT, MOGS, RPL23, IDH3B, TRA2B, ANXA2, HSDL2, NUDT21, ZNF185, RRAS2, HDAC2, SLTM, PBXIP1, PREB, BRIP1, CALU, PLEC, MLPH, ITFG1, ANXA11, PTK2, TARDBP, NID1, SHMT2, HPRT1, SUCLG1, EHHADH, NSUN2, MRPL16, H4C1, RAB6A, COX5A, GPD2, SF3A1, HEATR6, ATP6V0A1, GOLGA5, SYT1, RPLP2, SULF2, VPS28, TXNIP, FLII, NDUFS2, DCBLD2, TPP2, CHMP4B, BLMH, ADGRL2, SRSF3, EFTUD2, SRSF6, NANS, NHLRC2, NDUFV1, PTPRA, ATP5MG, SERPINH1, TOR1AIP2, SEMA3D, OSBPL9, INSR, SMARCA5, EXOSC6, DDX23, PCBP2, ATP11C, S100A11, NPEPL1, PSMA6, ITM2B, CPD, NUP160, INTS5, TCAF2

Column: pr5c00597_si_002.xlsx-Table_S10-Unnamed_6
Genes (1648): LMNB1, HSPA5, ZC3HAV1, STXBP3, RPS7, RAB11FIP5, WASHC4, TMEM123, SHMT2, LMAN1, ENG, CAPZB, CTTN, SQOR, VAPB, CNOT1, CNN1, BRIX1, ZNF207, LDLR, MMP14, BAZ1A, ECHS1, CAP1, NDUFAF4, AFDN, ALYREF, NUMB, LPCAT1, ARPC5, UBR4, PPP1R18, EPHB3, PRPF3, EIF2AK2, VDAC2, ZNF185, EGFR, HP1BP3, BMPR2, SPTLC2, MAP7D1, SDCBP, DKC1, LSM12, ATP6V1A, PRRC2C, PPP2R1A, AIMP1, SRSF11, LIN7C, NME3, SKP1, PLOD1, WDR77, PCDHB14, PTPRF, RPL36AL, CD58, TIMP3, LPCAT2, PSMC2, SF3B1, NT5C2, KPNA1, RSF1, RPL35, LSS, VASN, ESYT2, TWF2, RPS11, PARP4, ASL, NNT, ARL1, NRP1, SYNE3, DECR2, PRPF8, NPTN, WDR59, SEC23B, DUSP23, ADAM15, FRYL, RETSAT, PCMTD1, ADAM9, THSD4, SEC62, RPP38, GNG12, CSRP1, TUBB3, PTK2, SEPTIN8, AARS2, KHSRP, SEC22B, PRDX3, CKAP5, ASS1, NUCLEOLIN, NOP56, RPS19, RRP7A, PTPN12, HLA-B, TSLIG3B, EHHADH, UQCRC2, OSMR, PTPRK, PML, PACC1, SUCLG2, PNPLA6, ACLY, CD46, G6PD, ULBP2, PRKDC, MNAT1, UBA1, HLA-A, SEPTIN10, PXN, FAM162A, CBX3, CSE1L, HDGF, MTREX, HIP1R, DEK, POGZ, FTSJ3, AREG, RPL35A, RPL7A, F11R, MYH9, ABCC3, XRCC5, ATP11C, DOCK7, MAOA, PDCD11, IFNGR1, ANKRD28, ABCD3, OAT, RNPS1, VIM, INTS6, PCCB, RPL7, RAB7A, LLGL1, AP2A1, OXSR1, SNRNP200, KPRP, FBXO22, FAP, ANXA11, DDB1, LRIG3, STOM, MYL6, PVR, ARPC4, MATR3, PDCD6IP, PRDX4, CCDC124, ACTL6A, CALU, GLYR1, ROR1, RPL36, SDC4, POLR2K, DECR1, RPL29, FLII, THRAP3, HCCS, ARPC5L, LIMA1, IKBIP, CCT6A, COPA, MIA3, BCL2L13, PSMC3, CAB39, ITGB1, ANXA1, ITGA3, FARSB, CPSF1, P4HA1, CA9, UNC5B, DYNC1H1, COLGALT1, ABCF1, RARS1, SEPTIN11, AXL, GLS, RPRD2, GCN1, YLPM1, ATRX, IGSF8, TCERG1, TNS3, PUM3, MST1R, INTS13, DNAJC13, RAB12, GPC6, PPIL4, ARF5, GPX1, KARS1, HNRNPLL, SLC25A13, RTN1, MTFR1L, GNS, PTPRG, FOXO1, SCAF11, UQCRC1, SLC16A3, MFN2, PSMD5, COMT, ADSS2, ELAVL1, SAFB, RPS3A, PRDX6, TSPO, PLOD3, KNTC1, HSPA9, CELSR2, NSDHL, DCBLD2, SLIT2, ERP29, TCOF1, IDH3A, MTA1, SLC9A1, IMPDH2, RPL11, BCAS2, CYB5R3, HACL2, RPLP2, RPS23, IGF1R, NOP14, SEC23A, TAGLN2, LACTB, RACK1, PUS1, TRMT1L, WDR33, CASK, SEC61A1, ASPH, CAST, KPNB1, UTP3, GTF2I, COPB1, MRPS12, ENPP1, SH3BP4, MYO1C, RPS28, RAB14, SART1, SLC16A1, SRSF10, PMPCA, RO60, ZC3H7B, FBLIM1, ZYX, XPO1, SCFD1, GANAB, NOB1, PCBP2, RPS14, SARS1, DIAPH1, MDH2, IGSF3, RPS9, CCT7, RPL13, ADAMTSL1, DLST, XRN1, CSDE1, SGPL1, SENP3, TCF25, CDH4, PYGB, ATXN2L, APLP2, BSG, ANKRD17, NUDT21, PXDN, MYPN, VPS13C, SYT1, COL12A1, CDK5, KIDINS220, FAM120C, DNM2, OSBPL10, RPL13A, RCC1, PHB2, SRSF1, DSG1, HNRNPF, AP1S1, RPL21, SMC3, ATAD3B, WDR3, ITGB4, MCAM, AP3D1, TECR, SAMM50, F3, SNTB2, MIA2, NDUFV1, ATP13A1, PPIE, DSC1, ICMT, BIRC6, GOT2, TNC, SNRNP70, PRMT1, PTK2B, NDUFV2, MIOS, ATP1B3, LMNB2, RIN1, CLPB, TUFM, RPS2, DDX23, CAND1, NUP188, RPS4X, GIGYF2, TMED9, CD59, SMC1A, CFL1, NAP1L1, ESYT1, TRIP6, AUP1, MYOF, P4HA2, CPSF7, DDX42, EXOC2, VRK2, COPE, ATL3, PYCR2, FLNA, ARL8B, RPL27A, ABCE1, EIF3I, LMNA, ABCC4, ILF3, CCN1, ANXA2, LAMB3, ANAPC1, RPP30, CHCHD3, ITGA6, RPS6, ACSL1, SURF6, CDH2, FHOD1, MRE11, SEMA4B, UACA, PRKAR2A, PCBP1, EIF2D, PITRM1, APOOL, FGD4, EPRS1, HNRNPC, CNNM2, PGRMC2, TFIP11, NDUFA9, MCU, HNRNPH3, RRBP1, PODXL2, GYS1, NECTIN1, QARS1, S100A6, ANO6, LAMTOR5, DST, RPS18, ALDH1L2, MTPAP, AP3B1, NOLC1, EIF4G1, EIF4E2, API5, ETFB, SCCPDH, SF3B3, HDLBP, UBR2, RBM25, NCAPH, NSUN5, PAWR, MAP2K2, RAB34, PCCA, SRPRB, LBR, DNAJA3, NT5E, LRBA, NUP133, C1QBP, RPL19, RAD50, TGFBI, POP1, HIBADH, FAS, MPRIP, PMPCB, UBE3C, TGM2, HNRNPUL1, PRPF40A, RPRD1B, ITPR3, FAT4, CARS2, LMO7, LAMA3, CPOX, TUBB4B, EXOSC2, SUGP2, PCDH7, ACIN1, TRIP12, CKAP4, RPL17, APOB, TOP2B, CALD1, MARCKS, EIF2B3, S100A11, CLPX, PC, PRKCSH, SSR3, PSME1, NOL11, APEH, PPIH, NUP88, CUL4A, TARS2, RPP25L, MID1IP1, SEPTIN2, PITPNM1, CAVIN1, G3BP1, SRPRA, SLC25A5, PAFAH1B2, RRP36, NENF, LDHA, DDOST, SGCE, PDLIM1, XRCC6, PSMC6, DIMT1, HIP1, PKP3, SERPINE2, UTP14A, FLRT2, U2SURP, U2AF2, RAB5A, EIF3L, ARPC2, C3, ACOX3, SERBP1, TKFC, DSC3, SLC25A3, RPS10, CORO1B, HK1, MCM5, PPIG, NDUFS1, WDR43, RRP1, ECE1, ZNF326, PKP2, IL6ST, CYB5R1, TNS4, TENM4, PSMA1, MAP4, SLC25A24, RPS27, NOTCH2, RPL18A, RPL10A, STEAP3, CCT2, PAICS, GATAD2B, ALG5, PCNA, HSPE1, MCM7, RPS16, DPM1, CLTC, RPL6, SLC44A1, LRRC47, TUBGCP2, ITGA2, SF3A1, FLRT3, RRS1, GLUL, SLC7A5, PGRMC1, SLC39A6, HSPA8, PLS3, SLC30A7, IDH2, EPB41L2, SEMA3F, EMC3, ANPEP, RPF2, MCCC1, LARS1, LTBR, NOTCH1, CROT, ELOC, NCBP1, NUP214, LSM8, EVA1C, CISD2, TEX2, HSD17B10, PIEZO1, MRPL44, S100A16, IFI16, CTNNA2, TUBGCP3, INA, GDF15, USP9X, NBN, MARK2, PPFIA1, MYO6, TENM3, ACTR2, CNN2, CEBPZ, SRPK1, IARS2, NCSTN, MCCC2, GTF2H4, RPS5, MFGE8, CYFIP1, COPB2, SRSF9, SLC38A2, TMX3, SIN3A, ETHE1, NXF1, SLC12A4, RPS15, BCLAF1, PTRH2, GPD2, PPIB, ADAR, EPHA2, RBM39, HNRNPDL, RAN, GAK, ZC3H14, GOLM2, ELFN2, RPL22, TP53BP1, FARP1, PYGL, DDX56, DHX9, SLC1A5, RYK, VRK1, CAVIN2, SLC7A6, RHBDF2, AP3S1, DDX46, PTPN1, LNPK, FUBP3, YTHDC1, PHB1, CAPNS1, HYAL2, NOP2, RAB5C, NDUFB10, RPL4, DNAJB11, ASPM, RNMT, RTCA, EPHB4, LRRFIP1, ATP2B4, PLEK, CHD4, ITGA5, DYNC1I2, INPP5A, MPHOSPH10, TMOD3, PLXNA1, HNRNPUL2, PSMD8, SLC12A2, YWHAQ, RHEB, TUBA4B, DEGS1, BLMH, RPS12, RPS25, ARCN1, HTRA1, BTN3A3, RRP8, RPL23, TGFBR3, SNW1, CD99, EIF2S1, RPL5, EFTUD2, MARCHF5, MRPS34, SLC3A2, HNRNPH1, PLAU, ACTN4, FAM91A1, BCAP31, PFKL, NTN4, RTN4, LAMTOR1, AGAP3, ITPRID2, GMPS, RDH14, SMPD4, ARHGEF1, APP, SPTLC3, RPS8, ARGLU1, CELSR1, ODR4, CPSF6, CARS1, SUN2, HADHA, GFPT1, CDH3, FKBP15, HNRNPA0, PCMT1, GSPT2, WDR18, EHBP1L1, PLXNB2, MRC2, BUB3, SSRP1, PDPR, S100A2, JAG1, BST2, SPINT1, XRN2, SLITRK6, SERPINH1, MAVS, ADD3, DSP, RFC4, UBA2, MET, CERS2, ARG1, PA2G4, PDLIM5, H1-5, NUP35, GART, GRSF1, ALCAM, U2AF1, ABCD1, REPS1, SLC20A1, RABEP2, HSPA4, PSMD2, TRIOBP, ABI1, IGF2R, NASP, SRRM2, PARP1, GAS6, PFN1, PTPRM, CTNNA1, UTP6, LARP7, DDX31, PRNP, EXOC4, BRI3BP, KLC1, TPM3, HYOU1, DDX41, UBTF, ACOT7, AK2, SFXN3, GPC1, ACOT8, SOAT1, MTHFD1L, NACC1, CAPRIN1, RPS3, MUC1, UHRF1, HSP90AB1, BCKDHA, CCDC86, PRPF19, POSTN, TRMT10C, ENO1, PFDN5, CDCP1, CLMP, MYO9B, ETFA, S100A12, EMC1, CCT8, FN1, RAB18, CORO1C, SRPX, EMC2, NUP85, PLXNA2, HEXIM1, ELOA, SEC31A, RPL15, PDIA6, NECTIN3, LAMC2, GNPAT, ALDH3A2, S100A9, CYBRD1, RBM27, CDH13, PPP2R2A, ROBO1, BRPF1, RPL31, TACO1, SUSD5, FHL2, CD151, PLXNA3, DCBLD1, LNPEP, BTN2A1, NOC2L, ARPC3, EIF2AK4, PSMC1, GTPBP4, ITGB5, TSN, TLN1, SUN1, DHX15, ACO2, TES, MSH2, AP2M1, PODXL, GNA13, HSDL1, EHD1, ACOT9, CAVIN3, EIF4A3, PCDHA12, MGRN1, EPPK1, RECQL, MRPL16, ABCA8, CTNND1, PHF3, DSTN, SLITRK5, DNAJC5, ITFG1, H1-1, PCDHB5, HNRNPAB, PCDHB2, SIRPA, TRIM25, STT3B, PREB, SLC38A1, SERPINE1, CSNK2A2, LAMC1, TNFRSF1A, EIF4A1, VCP, AIMP2, RRM1, TEX10, CBR1, MSLN, NAMPT, PSMD7, KEAP1, EXOSC10, ATP5PO, NOC3L, RALGPS2, SCRIB, RPS20, MCM6, STX4, ATP5F1B, TMA16, ACTBL2, LGALS1, CPM, GFM1, RPL14, FASTKD5, EIF3G, SPCS3, UTP20, WNT5B, SLC26A6, HSPA2, YARS1, GARS1, ERO1A, RPL12, HSP90AA1, TGFB1I1, EIF3A, ARPC1B, CALR, ACVR1, NOL10, ATP5F1A, GNAS, LAMB2, CAD, NUBP1, SF3B2, FKBP5, SNRPD1, RPL34, MBOAT7, TPI1, HADHB, CTNNB1, RPN1, UGDH, NELFB, IGFBP3, FAM171A1, FZD2, SRSF7, RRP1B, KTN1, STK11IP, PLOD2, ITGA1, GRPEL1, DDX21, EIF4H, PSMD3, INTS3, C1orf35, KHDRBS1, DGKA, RPL7L1, ATP2A2, P3H1, NUP205, GNL2, LYAR, RBBP7, HNRNPA2B1, PSMA7, NUP107, PRDX2, IMMT, EIF3B, SLTM, AHNAK2, PLEC, PRDX5, HNRNPM, SLC25A11, PDHA1, ORC5, CHLSN, S100A8, CCAR2, RCN1, CCT5, NOP58, NAPA, LONP1, PLXNB1, LUZP1, PRAF2, PFKM, ERLIN1, SRP54, RPL9, NAA15, LIMCH1, PSMB1, CAV1, TGFBR1, FXR1, POR, INTS1, TMED10, MCM3, NECTIN2, CD9, TJP1, ABLIM3, NEXN, PDZD8, UGP2, RPN2, SVIL, GGT5, SLC25A4, NPEPPS, SFPQ, KDM3B, PCDH9, STIP1, ABCF2, MYO1B, CTPS1, KIAA1671, MARS1, PPL, SLC44A2, MTDH, MSN, TPBG, ILF2, CAPN1, PPA2, SEC24A, UPF1, MTCH2, ANTXR1, DDX54, TMCO1, SNRPD2, ATP6V0A1, PTPRS, PALS1, ITPRIP, ATP2B1, GNAI2, HDHD5, STBD1, RTCB, DHX36, PTPRU, MAPK1, IL1RAP, AHNAK, HNRNPL, TACSTD2, SURF4, CAPZA1, LANCL1, NAT10, AHCTF1, DLG1, PON2, PSMC4, PSMB4, RUVBL2, ARL6IP5, IGF2BP2, CC2D1A, DNM1L, RPLP0, COX4I1, DDX27, TACC1, IVD, PTBP1, PELO, MKI67, PSMD1, CNTN3, GSK3B, PLEKHA6, CCDC47, NRCAM, DHX30, RPL3, PDIA3, PPP6C, EEF1D, NEGR1, SPTBN1, CDH10, MME, IFNAR1, S100A10, SLC25A6, DNTTIP2, UQCRFS1, CBX5, EDC4, SMC2, CDK7, SEC11A, HLTF, ANXA6, PABPC4, CRIP2, VDAC1, PKM, SERPINB5, LRRC8E, CCT3, NSF, FAU, PIP4K2C, CDC5L, RAP2C, NUP155, TMEM192, DHCR7, H4C1, PPA1, DDX47, PLP2, PTGFRN, NRG1, EEF1B2, PDLIM4, SRSF4, ATP1A1, NANS, CPNE1, SLC25A1, FAF2, SCARB1, PLCB3, TRIP4, PRKAA1, EIF2S2, POF1B, CCAR1, FBL, WASHC5, PTPN11, GSTK1, CNNM3, PDIA4, TPP2, P4HB, RPL27, CSNK1A1, EIF6, RBM14, CMPK1, HDAC1, HMGB2, CSNK2A1, PTK7, COL8A1, AKR1B1, TRABD, FZD6, AP2A2, RAB2A, CCDC80, NUP98, CHERP, GLUD1, SLC30A1, GRWD1, NPLOC4, HEG1, ITGA10, LAMB1, MEPCE, PLPP3, ATP6V1G1, PSIP1, SF3A3, SLC2A1, FLOT2, EEF1G, PSMA6, CCT4, FZD1, GNL3, CDON, PDCD4, SERPIND1, LASP1, MMS19, PGK1, BAIAP2, ACAD9, PYCR3, HNRNPU, TSPAN14, CDK5RAP3, KRI1, LMAN2, DCTN2, RPL30, JUP, TIMM50, MOXD1, SLC16A2, CNNM4, CAPN2, EPHX1, MTMR1, PPFIBP1, PDHB, EFNB2, PLEKHA2, DAG1, TOP2A, PEX14, PCK2, EIF3M, PDLIM7, PHLDB2, SLC43A3, LRPPRC, NDUFA8, MACF1, ATP1B1, PPP4C, RTRAF, RRAS, NUP160, FASN, VPS11, HSPD1, KANK2, MBD2, TMEM263, ATAD3A, STAT3, AGRN, MGST1, RDX, CCDC12, CD99L2, RRAGA, ZMPSTE24, SLC75A1, DLAT, SYPL1, L1CAM, ADAM10, RBM17, HNRNPK, LRP1, SYNCRIP, VPS45, GTF3C1, AAK1, CCDC51, STRAP, CDC50A, DDX24, MIF, LSM3, CUL1, ACTN1, MELTF, RAB3GAP1, HSPH1, NEO1, ITGAV, LRRC59, RPTOR, ACSL3, STAU1, MTA2, DDX5, IPO7, RPL38, RAB11B, SEPTIN7, NUP153, DDX17, PRORP, TMEM11, ACACA, TOMM40, CNP, MAP4K4, PRPF6, TBL2, CUL5, CSTF3, TRAP1, IARS1, OGDH, RHOT1, IPO5, VARS1, DNMT1, HSP90B1, SRP68, RPL8, SUPT5H, CDC73, USO1, SMARCC2, IDH3B, MYBBP1A, NUMA1, NME2, YWHAE, FASTKD4, MCM2, TPM1, SLC1A4, NIBAN2, TMED2, SMARCA5, TCP1, SMCHD1, PGAM5, STAT1, AK3, NCLN, PRP4K, TUBB6, ELMOD2, TJP2, ACADM, CACYBP, AGPS, LAMA5, CAMK2D, OGT, MACROH2A1, SEC24C, ANGPTL4, NHP2, KIRREL1, ZC3H18, RSL1D1, PTPN14, RPRD1A, HM13, SLIT3, DDX39A, DDX1, ATP6V1E1, POLDIP2, SEC61B, RPL10, PTPRA, SRP14, EPS8, MYO5A, GALK1, PELP1, CD109, SLC4A2, RUVBL1, SLC39A10, SEC16A, PLD2, TMX1, OSBPL5, HNRNPR, RPL32, FAT1, LRRC8D, CDK1, ISOC1, ITGB8, WDR1, ADGRL2, ACADVL, LARP1, SEC24B, SF3A2, AGPAT3, PDS5B, PHAX, ARF4, USP10, RAB21, LGALS8, UFL1, EIF5B, SUPT16H, SPTAN1, IPO9, EFNB3, SNRPA1, MYO1D, SRRT, PURB, FUBP1, MYL6B, THOC6, SND1, RPL23A, MED1, ACADSB, IK, MICU2, NAGK, NONO, PSME3, ARL2, BASP1, CANX, SACM1L, TOR1AIP1, COPG1, TXNDC5, EZR, RRP12, TMEM43, PFKP, NDUFB9, PACS1, FERMT2, RPS13, TARDBP, PPP1CC, PRSS3, TOMM70, USP5, LTBP1, HNRNPA1, NNMT, NOP16, ADAMTSL4, CRYBG1, RECK, PABPC1, ATP5F1C, PPP1CA, XPO5, VCL, MPZL1, LRP8, LRP6, CNOT12, RPS27L, ASCC3, ACOX1, DNAJC11, PHGDH, MRPL4, RING1, SEMA4D, EFNB1, CDC42, NPM1, ADNP, STIM1, HMGB1, AHCY, MAT2A, RAB10, ARPC1A, SYNE2, FUS, PRKCI, AIFM1, ADGRE5, HSD17B12, POLR2B, EHD2, RANBP1, FAM234A, PRMT5, NPM3, HCFC1, DNASE1L1, AKAP8L, DIS3, DBN1, CD14, DCD, FNDC3B, SNRPA, MYO19, SPECC1L, CEMIP2, SLC25A12, PROCR, UTRN, NOL9, RRAS2, SAR1A, SPTLC1, RPL24, LAS1L, CS, ILK, PALM2AKAP2, ATP5ME, HNRNPA3, MVP, IQGAP1, ACAT1, VCAN, HNRNPD, LRRC8C, MCM4, GDI2, SNRPE, TFRC, GAPDH, MTHFD1, ALDH18A1, YWHAH, ACAA2, FAM120A, RALY, MAGT1, CUL4B, ARHGEF2, RETREG3, ERBB2, TMPO, EEF2, RPS15A, IWS1, MYH10, PCDHB16, TOP1, DDX18, LRRC8A, EMD, EEA1, THBS1, SYMPK, SLC27A4, SEMA3C, WDR11, PLIN3, IGSF1, RPL28, SEMA3B, TNFRSF10B, G3BP2, COX5B, SHC1, PNN, ULBP3, ADAM17, TPM4, STMN1, PCDHGC3, FAM171B, ICAM1, VAPA, DDX3X, RPL18, SEPTIN9, TMEM205, CMAS, GOLGA5, OPA1, TKT, COL4A2, DRG1, NUP93, RUFY1, ITGB3, DARS1, FLOT1, ADGRL3, SSR1, INF2, THOC2, UXT, TSSC4, SEC63, EIF3H, TRIM28, CADM3, HAL, SPPL2B, TPR, PSPC1, HSPG2, SLC26A2, PEX6, PSMC5, CD44, ATP6V0A4, DSG2, ABCC1, ACACB, PPP1R12A, ERBIN, HSPB1, PRPF4, VLDLR, TYW3, STXBP2, SNRNP40, EPS15L1, AGK, RANBP2, EMB, CDC37, ERCC6, FLNB, TGFBR2, PYCR1, AP2B1, ZFR, USP7, HMOX2
